Gene lists read by software from the paper's tables and supplementary files (Rummagene). Names were converted to human gene symbols, whatever the organism studied; row order is not kept.

Genes (5): AXIN2, DKK1, LRP6, MAPK8, TCF4
Column: cells-12-01204.nxml--WNT_Component
Caption: of canonical versus non-canonical WNT signaling pathways in modulating AD-related phenotypes is provided in **Table 1**  Summary of the effects of components of the canonical and non-canonical WNT signaling pathways on AD-related processes and phenotypes. Arrows (↑, ↓) in the table indicate an increase or decrease in the effect and AD-associated phenotype, respectivelyGSK3βJNKLRP6WNT5aWNT3aTCF4AXIN2DKK1WASP-1

Paper: PMC10136584
